Paper: PMC10231643 (part 6 of 8)
Source: Rummagene, which extracts columns of genes from supplementary tables. Genes are given as human symbols even where the study used another organism, and not in the table's order.

Column: Table_4.XLSX-GSEA_ANALYSIS-Unnamed_3
Caption: gray matter of temporal cortex (Supplementary Table 3), and 1,852 changes in white matter (**Supplementary Table 4**)  Click here for additional data file
Genes (933): ABCA2, ABCD1, ABCD2, ABCD3, ABHD2, ABHD4, ABI1, ACHE, ACSL1, ACSL3, ACTC1, ACTN1, ACTR3, ACVR1B, ACVR2A, ADAM17, ADAM19, ADAM8, ADCY1, ADCY9, ADGRG1, ADGRL2, ADM, ADORA2B, ADRA2B, AEBP1, AEN, AGGF1, AGO2, AK4, AKAP12, AKAP13, AKT3, ALDH1A1, AMIGO2, AMPH, ANGPTL4, ANKH, ANKRD2, ANXA1, ANXA2, AP1G1, APAF1, APC, APP, APPBP2, ARCN1, ARFGAP3, ARHGAP10, ARHGAP5, ARHGEF12, ARHGEF3, ARHGEF6, ARHGEF7, ARHGEF9, ARID4A, ARID5B, ATF1, ATF3, ATF4, ATF5, ATF6, ATP1A1, ATP1A3, ATP2A2, ATP2B1, ATP2B4, ATP2C1, ATP6V1D, ATP8B1, ATRX, B4GALT1, BAG3, BAIAP2, BANF1, BARD1, BASP1, BATF2, BATF3, BBOX1, BCAT1, BCL2, BCL2A1, BCL2L11, BCL3, BCL6, BHLHE40, BID, BIRC3, BMP2, BMPR1A, BMPR2, BRPF3, BTG1, BTG2, BUB3, C1QC, C5, C5AR1, CA2, CAB39, CAB39L, CACNA1A, CACYBP, CADM2, CADM3, CALB2, CALCRL, CALD1, CALM1, CALM3, CAMK2B, CAMK4, CAP2, CAPN9, CARTPT, CASP4, CBFA2T3, CBL, CBLB, CCK, CCL2, CCN1, CCN2, CCNA1, CCNA2, CCNF, CCNK, CCNT1, CCP110, CCR1, CCSER2, CCT3, CCT4, CCT5, CCT6A, CCT7, CD14, CD247, CD274, CD2AP, CD44, CD59, CD63, CD69, CD83, CD86, CD8A, CDA, CDC6, CDH13, CDH2, CDH6, CDH8, CDK2, CDK5R1, CDK6, CDKN1A, CDKN1B, CDKN2B, CDKN2C, CDO1, CEBPG, CELF2, CEP250, CEP57, CEP72, CFD, CHAC1, CHEK1, CHGA, CHPT1, CHRNA5, CHST1, CITED2, CKS1B, CKS2, CLASP1, CLDN15, CLIP1, CLIP2, CLTC, CLU, CMPK2, CNN3, CNOT2, CNOT4, CNOT6, CNP, COCH, COL11A1, COL4A1, COL5A2, COPB2, COPZ2, CPA2, CREBBP, CRMP1, CSRNP2, CTCF, CTSB, CTSC, CTSS, CUL1, CUL3, CX3CL1, CXCL1, CXCL2, CXCL8, CXCR4, CYFIP2, CYLD, CYP26B1, CYP7B1, DAB2, DBF4, DBI, DCBLD2, DCP1A, DCP2, DDAH1, DDX10, DDX21, DDX60, DEK, DGKG, DHX15, DHX58, DKC1, DKK1, DMD, DNAJA1, DNAJA4, DNAJB1, DNAJB4, DNAJB9, DNAJC3, DNM1L, DNTTIP2, DPP4, DPYSL3, DR1, DUSP1, DUSP3, DYNLT3, DYRK1A, DYRK2, E2F4, E2F5, ECM2, ECT2, EDC4, EDN1, EFNA5, EGFR, EGR1, EIF2AK2, EIF2AK3, EIF2S1, EIF2S2, EIF3J, EIF4A2, EIF4E, EIF4EBP1, EIF4G1, EIF4G2, EIF5, ELF1, ELL2, ELOVL5, EMP3, EPB41, EPHA2, EPHX2, EPSTI1, ERO1A, ERRFI1, ETF1, ETS1, ETS2, ETV4, ETV5, EZR, F2R, FABP3, FABP5, FADS1, FANCC, FAS, FBLN5, FBXO5, FBXW7, FCER1G, FCGR2B, FDFT1, FDX1, FGD6, FGF13, FGF22, FGFR1, FGFR3, FGGY, FGL2, FHL1, FHL2, FKBP4, FLNA, FLOT2, FOS, FOSB, FOSL1, FOSL2, FOXN3, FOXO3, FPR1, FYB1, G0S2, G3BP1, GABRA3, GADD45A, GADD45B, GADD45G, GAL, GALM, GAMT, GAS1, GBE1, GCK, GEM, GFPT2, GGA2, GGH, GLRX, GLS, GMPS, GNAI3, GNAO1, GNAS, GNB4, GNG2, GOLGA4, GPD2, GPNMB, GPR183, GPRC5C, GRK5, GSK3B, GSPT1, GSR, GSTK1, GUCY1A1, GUCY1B1, H2AC25, H2AZ1, H2BC12, HCLS1, HDAC9, HDGF, HELZ2, HERC3, HERC6, HERPUD1, HES1, HEXIM1, HEY2, HGF, HIF1A, HK2, HLA-DRA, HMGA1, HMGCR, HMGCS1, HMOX1, HNRNPA2B1, HNRNPA3, HNRNPC, HNRNPR, HOMER1, HPCAL4, HRH1, HS3ST1, HS6ST2, HSD17B7, HSP90AB1, HSP90B1, HSPA13, HSPA4, HSPA4L, HSPA5, HSPA8, HSPA9, HSPB1, HSPB8, HSPD1, HYCC2, IDH2, IDI1, IER3, IFI27, IFI35, IFI44, IFI44L, IFIT1, IFIT3, IFNGR2, IFRD1, IGF1R, IGF2R, IGFBP4, IGFBP5, IKZF2, IL10RA, IL12A, IL15RA, IL17RA, IL1B, IL1R1, IL3RA, INCENP, INPP4B, INPP5F, IRAK2, IRF1, IRS1, IRS2, ISG15, ITGA10, ITGA9, ITGB8, ITPK1, ITSN1, JAG1, JMJD6, KALRN, KCNA3, KCNIP3, KCNJ8, KCNMA1, KDM6B, KIF11, KIF1B, KIF3C, KIF5A, KIF5B, KIF5C, KIT, KLF10, KLF5, KLF6, KLHDC8A, KLK7, KLKB1, KMT5A, KPNA2, KRT17, L1CAM, LAMC1, LAMP2, LAPTM5, LARGE1, LAT2, LATS1, LCP1, LCP2, LDHA, LDLR, LFNG, LGALS3BP, LIPE, LMAN1, LMNB1, LPIN1, LPL, M6PR, MAFF, MAL2, MAP2K3, MAP3K20, MAP3K7, MAP3K8, MAPK1, MAPK10, MAPK13, MAPK8, MAPK9, MAPKAPK2, MAPT, MARCKS, MAST4, MCL1, ME1, MED13L, MEF2A, MEF2C, MEF2D, MEIS2, MET, MGLL, MGP, MID1IP1, MKNK2, MLLT11, MMP14, MMP15, MOV10, MPPED2, MPZL1, MPZL2, MSR1, MT1E, MT2A, MTHFD2, MTHFD2L, MTIF2, MXD1, MYBPH, MYC, MYH10, MYH11, MYH7, MYOM2, NABP1, NAMPT, NAPG, NAV2, NCBP1, NCK1, NCK2, NCOA6, NCS1, NDST3, NECTIN3, NEDD4L, NEDD9, NEFH, NEXN, NF2, NFIB, NFIL3, NFKB1, NFKBIA, NFKBIZ, NFYC, NIN, NIPBL, NKX3-1, NMT1, NOLC1, NOP14, NOP16, NOP2, NPTX2, NPY1R, NQO1, NR1D2, NR3C1, NR4A1, NR4A2, NR4A3, NRCAM, NRP1, NRP2, NTNG1, NUDT15, NUP50, NUP98, NUPR1, OAS1, ODC1, OLFM1, OPN3, ORC6, OSGIN1, OSM, OSMR, P2RX6, P4HA1, P4HA2, PAIP1, PAK3, PALLD, PALS1, PAM, PAOX, PARP12, PARVA, PCBP1, PCDH7, PCGF5, PCK1, PCLO, PCOLCE2, PCSK1, PCSK2, PDE6B, PDIA6, PDK3, PDLIM3, PDLIM4, PDLIM5, PDP1, PDPN, PDS5B, PECAM1, PENK, PEX11G, PEX16, PEX7, PFKFB3, PGAM2, PGK1, PGM2, PHF3, PHLDA1, PIAS1, PIK3CA, PIK3CB, PIM1, PIPOX, PITPNB, PITPNC1, PKIA, PLA2G4A, PLAC8, PLAUR, PLCB1, PLCB4, PLEK, PLIN2, PLK2, PLOD1, PLOD2, PLOD3, PLPPR4, PLSCR1, PMEPA1, PML, PNMT, PNP, PNRC1, PPA1, PPARG, PPAT, PPFIA4, PPM1A, PPM1D, PPP1R15A, PPP1R3C, PPP2CB, PPP4R2, PRDM2, PRDM4, PRKAA2, PRKAR2B, PRKCB, PRKCE, PRKCG, PRKG2, PRMT5, PRNP, PRODH, PRP4K, PRPS2, PRRX1, PSMB9, PSMD12, PTCH1, PTEN, PTGES3, PTGS2, PTHLH, PTPN14, PTPN2, PTPRE, PTPRR, PTTG1, PVR, PYGL, QDPR, RAB1A, RAB27A, RAB3GAP1, RAB4A, RAB5A, RAB9A, RABGAP1L, RABIF, RAD23B, RALB, RALBP1, RAN, RANBP9, RARA, RASA1, RASA2, RASAL2, RASGRP1, RB1, RBP1, RBPMS, RCHY1, REEP1, RELA, RET, RETSAT, RGS1, RGS11, RGS16, RGS4, RHBDF2, RHOF, RICTOR, RIPK2, RNASEL, ROCK1, RORA, RPS6KA3, RRAD, RRAGD, RSAD2, RTN1, RTN4RL1, RTP4, RUNX1, S100A10, S100A12, S100A9, SAMD9L, SASS6, SAT1, SATB1, SC5D, SCAMP1, SCG2, SCRN1, SEC24D, SEC61A1, SELL, SERBP1, SERP1, SERPINA1, SERPINA3, SERPINA5, SERPINE1, SERPING1, SERPINH1, SESN1, SET, SGCD, SH3BP5, SH3GL2, SHC1, SHMT2, SHROOM2, SIAH2, SIPA1L1, SIRPA, SKAP2, SLA, SLC16A3, SLC19A2, SLC1A1, SLC1A4, SLC1A5, SLC27A2, SLC2A3, SLC2A5, SLC35B2, SLC35D1, SLC38A1, SLC38A2, SLC38A3, SLC3A2, SLC67A1, SLC6A12, SLC7A1, SLC7A2, SLCO1A2, SLIT2, SLIT3, SMAD1, SMAD2, SMAD3, SMC1A, SMC2, SMC4, SMPDL3A, SMS, SNAP23, SNAP25, SNAP91, SNTB1, SNX2, SOCS2, SOCS3, SOD1, SORBS1, SORBS2, SOS1, SPARC, SPHK1, SPOP, SPP1, SPR, SPRED2, SPRY2, SPSB1, SPTBN1, SQLE, SQSTM1, SRC, SREBF2, SRF, SRGN, SRPK1, SRPX, SRSF1, SRSF10, SSB, SSR1, STAM, STAM2, STARD4, STARD7, STAT2, STAT4, STAU1, STC2, STEAP3, STIP1, STK38L, STOM, STXBP1, SYBU, SYNCRIP, SYNJ2, SYNPO, SYT13, TAP1, TARDBP, TARS1, TBC1D30, TBK1, TCP1, TEAD4, TENT4A, TES, TFPI, TGFB2, TGFBI, TGIF1, THNSL2, THY1, TIAL1, TIAM1, TIMP1, TIPARP, TLE3, TLK1, TLR2, TM4SF1, TMEM97, TMPO, TMX1, TNFAIP3, TNFRSF11B, TNFRSF12A, TNFRSF1A, TNFRSF1B, TOM1L1, TOMM70, TOP1, TOR1AIP2, TPBG, TPI1, TPM1, TRAF2, TRAFD1, TRIO, TRIP10, TSC22D1, TSPAN13, TSPYL2, TTC39A, TTC39B, TXNIP, TXNRD1, UAP1, UBA7, UBE2D3, UGCG, UNC119, UPF1, USP14, VAMP4, VAPA, VAV2, VAV3, VCAN, VCL, VDAC1, VEGFA, VIM, VIP, WASF1, WASF2, WASL, WDR33, WDR37, WNT5A, WNT7A, WWP1, WWTR1, XBP1, XIAP, XPO1, XPOT, YWHAB, YWHAE, YWHAH, YWHAQ, YWHAZ, ZBTB10, ZBTB16, ZC3H12A, ZEB1, ZFP36, ZFP36L1, ZFPM2, ZMAT3, ZMIZ1, ZNF292, ZNF365

Column: Table_4.XLSX-REGULATED_PATTERNS-EXONS-Unnamed_2
Caption: gray matter of temporal cortex (Supplementary Table 3), and 1,852 changes in white matter (**Supplementary Table 4**)  Click here for additional data file
Genes (582): ABCA10, ABCA6, ABCA8, ABHD6, ACADM, ACER3, ACOT9, ADAM22, ADAMTS10, ADAMTS13, ADAMTS14, ADPGK, AHI1, AKAP8L, AKTIP, ALDH1L1, ALG13, ALK, ALMS1, AMPD2, ANAPC7, ANKRD12, ANKRD16, ANKRD17, ANKRD46, ANKRD6, APOC1, ARHGAP12, ARHGAP17, ARHGAP21, ARHGEF10, ARHGEF17, ARHGEF37, ARHGEF40, ARL16, ARL6, ARMC10, ARPP21, ATAD3B, ATF3, ATG14, ATOSA, ATP6V0E2, ATP6V1H, AZIN2, BACE1, BAX, BCAS3, BCLAF1, BCS1L, BEST1, BICRA, BKGD, BLNK, BLOC1S6, BMAL1, BPTF, BRINP2, BROX, BTBD2, BUB3, C1GALT1, C1orf35, C2orf76, C6orf136, CAB39L, CACNA1B, CACTIN, CADM1, CALCRL, CAMKV, CAPS, CARS1, CARS2, CAST, CBLB, CBX3, CC2D1B, CCDC125, CCDC3, CCDC90B, CCNL1, CCP110, CCT3, CDC25B, CDH23, CDIP1, CDK18, CDK19, CEP63, CEP70, CEP95, CERS2, CFAP119, CFAP36, CFAP44, CFAP70, CHN1, CIRBP, CIZ1, CLASP2, CLASRP, CLK4, CMC2, CNOT12, CNOT3, CNPY3, CNTROB, COL11A2, COL21A1, COMT, COPS3, COQ4, CORO6, COX7A2, COXFA4L2, CPAP, CRAT, CREB1, CREM, CRLS1, CSPP1, CST3, CXADR, CYB561D2, CZIB, DCAF16, DCAF6, DCLRE1C, DDHD1, DDX18, DDX60, DEDD2, DESI2, DHRS12, DICER1, DLST, DMPK, DMRT2, DNAJB1, DNHD1, DOCK10, DOCK9, DOLPP1, DPM2, DPP9, DPY19L2, DRC4, DTNA, E2F6, EDEM1, EIF4ENIF1, ELF2, ELN, EME2, EMSY, ENOSF1, ENPP2, ENTPD6, EPB41L1, EPB41L2, EPB41L3, EPS15, ERAP2, ERBB3, ETFA, EVI2A, EVI5, EVL, EXD3, EXOSC8, EZH1, FAAP20, FAIM, FAM221A, FANCL, FAP, FAXDC2, FBXL6, FBXW11, FES, FGFR1OP2, FGFR2, FIP1L1, FOLH1, FOXK2, FRMD5, FRMD6, FRMD8, FSD1, GAK, GALNT11, GAS2L1, GHDC, GLDN, GLMP, GLS, GLT8D1, GLTP, GNB3, GNG5, GPBP1, GPRC5B, GRIP2, GRK2, GRM3, GSN, HARS1, HBP1, HBS1L, HCFC1R1, HCFC2, HCN3, HDAC7, HDGFL2, HEATR3, HERC1, HERPUD2, HES4, HLA-DRA, HNRNPA2B1, HNRNPA3, HNRNPC, HNRNPDL, HNRNPH1, HNRNPR, HP1BP3, HSD17B4, HSPB6, HTRA2, ICA1L, IFI35, IFI44, IFT122, IFT52, IKBIP, ILF3, INF2, INIP, INSR, INTS3, ITGB4, ITPKB, ITPRID2, JKAMP, KCNIP2, KDM1A, KDM5C, KIAA1755, KLHL3, KMT2A, KMT2E, KYAT1, LACC1, LAMA4, LAP3, LARP6, LDB2, LDB3, LIMK1, LPAR1, LRBA, LRRC7, LRRFIP2, MAN2A2, MANEAL, MAP2K7, MAP7, MARCHF6, MARCHF7, MARK2, MCCC1, MED15, MED4, MEF2A, METTL15, MFSD8, MIA3, MIGA2, MINK1, MITD1, MKNK2, MLF1, MMP28, MROH6, MRPS12, MSH2, MSL3, MTA1, MTMR1, MVK, MXI1, MYO15B, MYO18A, MYO1F, MYO6, NABP1, NAGK, NBEAL2, NCBP3, NCOA4, NDRG4, NEB, NEIL2, NEK11, NEMF, NEO1, NFYC, NIPSNAP2, NIPSNAP3B, NKTR, NOL4L, NOP53, NOXA1, NSL1, NTM, NUB1, ODF2, OGG1, OS9, OSBPL1A, OXR1, P4HTM, PABIR2, PACRGL, PACS2, PAPOLG, PAQR6, PARD3, PARVG, PDE1A, PDE1C, PDE2A, PDE8A, PEX1, PEX5L, PGAP3, PHAF1, PIF1, PIM3, PLAAT3, PLCH2, PLEKHA6, PLEKHG3, PLEKHH2, PLP1, PLPPR1, PLXNB1, PMP22, PNPLA8, POLB, POLD2, POLM, POLR2H, POLR3GL, POMT1, PPA2, PPFIA1, PPFIA2, PPIL6, PPP1CC, PPP1R3E, PPP2R1B, PPP2R2B, PPP2R3C, PPP2R5E, PPP4R3B, PRKAB2, PRKCD, PRKCG, PRPF3, PRPF38B, PRPSAP2, PRRT1, PRUNE1, PSAT1, PSD4, PSMD1, PSME3IP1, PSRC1, PTPRM, PTPRS, PUF60, PUSL1, PXK, PXN, RAB11FIP4, RAB15, RAB3IP, RALY, RANBP1, RARS2, RASAL1, RASSF4, RBM39, RBMX, RBPJ, RFXANK, RGS11, RHOT2, RIC8B, RIF1, RIPK1, RIT1, RMDN1, RNF24, RNH1, RNMT, RNPS1, RPAIN, RPE, RPL28, RPRD2, RPS29, RPS9, RRN3, RSPRY1, RSRC2, RSRP1, RUFY1, RUFY2, RUNDC3A, RYR3, S100A13, S1PR5, SAP30BP, SBNO2, SCART1, SCNN1D, SDCCAG8, SDF2, SECISBP2L, SENP2, SERPINB6, SETD5, SETD9, SETX, SF3B1, SH2B1, SH3YL1, SIDT2, SIN3B, SLAIN1, SLC12A9, SLC22A15, SLC23A2, SLC25A29, SLC25A3, SLC25A32, SLC25A39, SLC29A2, SLC2A11, SLC31A2, SLC35A2, SLC35B1, SLC38A6, SLC3A2, SLC6A9, SLC8A3, SLCO1A2, SLF2, SMPD4, SNRNP35, SNRPC, SNX25, SORBS1, SPAG8, SPEG, SPG7, SPIN1, SPIN3, SPTBN1, SRCIN1, SRP14, SRSF10, SRSF11, SRSF4, SSH3, SSR3, ST18, ST3GAL6, STARD3, SUGP1, SUGP2, SUZ12, SYNRG, TAC1, TARDBP, TARS3, TATDN1, TBX6, TCF12, TCF3, TDG, TEPSIN, TEX30, TF, THYN1, TIA1, TIMM8B, TJAP1, TMED5, TMEM120B, TMEM230, TMEM235, TMEM250, TMEM273, TMEM33, TMEM50B, TMEM80, TMEM9B, TMPO, TMTC4, TNRC6A, TNS2, TOMM40L, TOR1AIP2, TP53I13, TPCN2, TPM1, TRA2B, TRAPPC12, TRAPPC14, TRIM2, TRIP10, TRPV3, TTC19, TTC23, TTC31, TTC7A, TTLL7, TTYH2, TTYH3, TUBGCP6, TUT4, UBE3A, UBR3, UBXN11, UBXN4, UHRF2, UNKL, UPF3B, UQCRH, USH1C, USP16, USP35, USP37, VHL, VIPR1, VPS54, WDR20, WDR27, WDR4, WDR73, WDR91, WSB1, XRCC1, XRN2, XRRA1, YPEL5, ZCCHC17, ZCCHC8, ZCWPW1, ZDHHC6, ZFR2, ZMAT1, ZNF138, ZNF146, ZNF189, ZNF232, ZNF248, ZNF30, ZNF420, ZNF429, ZNF439, ZNF532, ZNF568, ZNF585A, ZNF692, ZNF75A, ZNF83, ZSCAN1

Column: Table_4.XLSX-REGULATED_PATTERNS-EXONS-Unnamed_14
Caption: gray matter of temporal cortex (Supplementary Table 3), and 1,852 changes in white matter (**Supplementary Table 4**)  Click here for additional data file
Genes (584): ABCA10, ABCA6, ABCA8, ABHD6, ACADM, ACER3, ACOT9, ADAM22, ADAMTS10, ADAMTS13, ADAMTS14, ADPGK, AHI1, AKAP8L, AKTIP, ALDH1L1, ALG13, ALK, ALMS1, AMPD2, ANAPC7, ANKRD12, ANKRD16, ANKRD17, ANKRD46, ANKRD6, APOC1, ARHGAP12, ARHGAP17, ARHGAP21, ARHGEF1, ARHGEF10, ARHGEF17, ARHGEF37, ARHGEF40, ARL16, ARL6, ARMC10, ARPP21, ASNS, ATAD3B, ATF3, ATG14, ATOSA, ATP6V0E2, ATP6V1H, AZIN2, BACE1, BAX, BCAS3, BCLAF1, BCS1L, BEST1, BICRA, BKGD, BLNK, BLOC1S6, BMAL1, BPTF, BRINP2, BROX, BTBD2, BUB3, C1GALT1, C1orf35, C2orf76, C6orf136, CAB39L, CACNA1B, CACTIN, CADM1, CALCRL, CAMKV, CAPS, CARS1, CARS2, CAST, CBLB, CBX3, CC2D1B, CCDC125, CCDC3, CCDC90B, CCNL1, CCP110, CCT3, CDC25B, CDH23, CDIP1, CDK18, CDK19, CEP63, CEP70, CEP95, CERS2, CFAP119, CFAP36, CFAP44, CFAP70, CHN1, CIRBP, CIZ1, CLASP2, CLASRP, CLK4, CMC2, CNOT12, CNOT3, CNPY3, CNTROB, COL11A2, COL21A1, COMT, COPS3, COQ4, CORO6, COX7A2, COXFA4L2, CPAP, CRAT, CREB1, CREM, CRLS1, CSPP1, CST3, CXADR, CYB561D2, CYP2D6, CZIB, DCAF16, DCAF6, DCLRE1C, DDHD1, DDX18, DDX60, DEDD2, DESI2, DHRS12, DICER1, DLST, DMPK, DMRT2, DNAJB1, DNHD1, DOCK10, DOCK9, DOLPP1, DPM2, DPP9, DPY19L2, DRC4, DTNA, E2F6, EDEM1, EIF4ENIF1, ELF2, ELN, EME2, EMSY, ENOSF1, ENPP2, ENTPD6, EPB41L1, EPB41L2, EPB41L3, EPS15, ERAP2, ERBB3, ETFA, EVI2A, EVI5, EVL, EXD3, EXOSC8, EZH1, FAAP20, FAIM, FAM221A, FANCL, FAP, FAXDC2, FBXL6, FBXW11, FES, FGFR1OP2, FGFR2, FIP1L1, FOLH1, FOXK2, FRMD5, FRMD6, FRMD8, FSD1, GAK, GALNT11, GAS2L1, GHDC, GLDN, GLMP, GLS, GLT8D1, GLTP, GNB3, GNG5, GPBP1, GPRC5B, GRIP2, GRK2, GRM3, GSN, HARS1, HBP1, HBS1L, HCFC1R1, HCFC2, HCN3, HDAC7, HDGFL2, HEATR3, HERC1, HERPUD2, HES4, HLA-DRA, HNRNPA2B1, HNRNPA3, HNRNPC, HNRNPDL, HNRNPH1, HNRNPR, HP1BP3, HSD17B4, HSPB6, HTRA2, ICA1L, IFI35, IFI44, IFT122, IFT52, IKBIP, ILF3, INF2, INIP, INSR, INTS3, ITGB4, ITPKB, ITPRID2, JKAMP, KCNIP2, KDM1A, KDM5C, KIAA1755, KLHL3, KMT2A, KMT2E, KYAT1, LACC1, LAMA4, LAP3, LARP6, LDB2, LDB3, LIMK1, LPAR1, LRBA, LRRC7, LRRFIP2, MAN2A2, MANEAL, MAP2K7, MAP7, MARCHF6, MARCHF7, MARK2, MCCC1, MED15, MED4, MEF2A, METTL15, MFSD8, MIA3, MIGA2, MINK1, MITD1, MKNK2, MLF1, MMP28, MROH6, MRPS12, MSH2, MSL3, MTA1, MTMR1, MVK, MXI1, MYO15B, MYO18A, MYO1F, MYO6, NABP1, NAGK, NBEAL2, NCBP3, NCOA4, NDRG4, NEB, NEIL2, NEK11, NEMF, NEO1, NFE2L2, NFYC, NIPSNAP2, NIPSNAP3B, NKTR, NOL4L, NOP53, NOXA1, NSL1, NTM, NUB1, ODF2, OGG1, OS9, OSBPL1A, OXR1, P4HTM, PABIR2, PACRGL, PACS2, PAPOLG, PAQR6, PARD3, PARVG, PDE1A, PDE1C, PDE2A, PDE8A, PEX1, PEX5L, PGAP3, PHAF1, PIF1, PIM3, PLAAT3, PLCH2, PLEKHA6, PLEKHG3, PLEKHH2, PLP1, PLPPR1, PLXNB1, PMP22, PNPLA8, POLB, POLD2, POLM, POLR2H, POLR3GL, POMT1, PPA2, PPFIA1, PPFIA2, PPIL6, PPP1CC, PPP1R3E, PPP2R1B, PPP2R2B, PPP2R3C, PPP2R5E, PPP4R3B, PRKAB2, PRKCD, PRKCG, PRPF3, PRPF38B, PRPSAP2, PRRT1, PRUNE1, PSAT1, PSD4, PSMD1, PSME3IP1, PSRC1, PTPRM, PTPRS, PUF60, PUSL1, PXK, PXN, RAB11FIP4, RAB15, RAB3IP, RALY, RANBP1, RARS2, RASAL1, RASSF4, RBM39, RBMX, RBPJ, RFXANK, RGS11, RHOT2, RIC8B, RIF1, RIPK1, RIT1, RMDN1, RNF24, RNH1, RNMT, RNPS1, RPAIN, RPE, RPL28, RPRD2, RPS29, RPS9, RRN3, RSPRY1, RSRC2, RSRP1, RUFY1, RUFY2, RUNDC3A, RYR3, S100A13, S1PR5, SAP30BP, SBNO2, SCART1, SCNN1D, SDCCAG8, SDF2, SECISBP2L, SENP2, SERPINB6, SETD9, SETX, SF3B1, SH2B1, SH3YL1, SIDT2, SIN3B, SLAIN1, SLC12A9, SLC22A15, SLC23A2, SLC25A29, SLC25A3, SLC25A32, SLC25A39, SLC29A2, SLC2A11, SLC31A2, SLC35A2, SLC35B1, SLC38A6, SLC3A2, SLC6A9, SLC8A3, SLCO1A2, SLF2, SMPD4, SNRNP35, SNRPC, SNX25, SORBS1, SPAG8, SPEG, SPG7, SPIN1, SPIN3, SPTBN1, SRCIN1, SRP14, SRSF10, SRSF11, SRSF4, SSH3, SSR3, ST18, ST3GAL6, STARD3, SUGP1, SUGP2, SUZ12, SYNRG, TAC1, TARDBP, TARS3, TATDN1, TBX6, TCF12, TCF3, TDG, TEPSIN, TEX30, TF, THYN1, TIA1, TIMM8B, TJAP1, TMED5, TMEM120B, TMEM230, TMEM235, TMEM250, TMEM273, TMEM33, TMEM50B, TMEM80, TMEM9B, TMPO, TMTC4, TNRC6A, TNS2, TOMM40L, TOR1AIP2, TP53I13, TPCN2, TPM1, TRA2B, TRAPPC12, TRAPPC14, TRIM2, TRIP10, TRPV3, TTC19, TTC23, TTC31, TTC7A, TTLL7, TTYH2, TTYH3, TUBGCP6, TUT4, UBE3A, UBR3, UBXN11, UBXN4, UHRF2, UNKL, UPF3B, UQCRH, USH1C, USP16, USP35, USP37, VHL, VIPR1, VPS54, WDR20, WDR27, WDR4, WDR91, WSB1, XRCC1, XRN2, XRRA1, YPEL5, ZCCHC17, ZCCHC8, ZCWPW1, ZDHHC6, ZFR2, ZMAT1, ZNF138, ZNF146, ZNF189, ZNF232, ZNF248, ZNF30, ZNF420, ZNF429, ZNF439, ZNF532, ZNF568, ZNF585A, ZNF692, ZNF75A, ZNF83, ZSCAN1

Column: Table_10.XLSX-Feuil1-Unnamed_1
Caption: PHF21A, HIPK3, microtubule assembly (DPYSL2, MAP7) and signaling (TMEFF1, SNTG1, LPGAT1, SLC8A1), (Table 3; **Supplementary Table 10**)  Click here for additional data file
Genes (29): ADGRB3, ANKRD12, ARHGAP5, CDYL, CDYL2, DPYSL2, EXOC6B, FBXW7, HIPK3, KATNAL2, LPGAT1, MAN1A2, MAP7, N4BP2L2, NBPF1, PHF21A, PTP4A2, RIMS1, SLC4A7, SLC8A1, SMARCA5, SNTG1, TMEFF1, UBAP2, UBE2K, UBXN7, VPS13C, ZC3H6, ZNF609

Column: Table_3.XLSX-REGULATED_GENES-Unnamed_1
Caption: in entorhinal cortex (Supplementary Table 2); 2,196 changes in gray matter of temporal cortex (**Supplementary Table 3**)  Click here for additional data file
Genes (1647): AASS, ABCA8, ABHD1, ABHD11, ABHD14B, ABL2, ABTB2, ACACB, ACADS, ACAN, ACBD3, ACBD4, ACOT11, ACOT2, ACOX2, ACP2, ACSBG1, ACSF2, ACSL1, ACSS1, ACTR1B, ACVR2B, ACY3, ADAM17, ADAM19, ADAMTS10, ADAMTS13, ADAMTS2, ADAMTS9, ADAT2, ADCK1, ADCY4, ADGRL4, ADGRV1, ADHFE1, ADIRF, ADM, ADRA2B, ADSS1, AEBP1, AEBP2, AFF1, AFF4, AGAP1, AGO2, AGO3, AGPS, AGT, AHR, AHSA1, AJAP1, AK8, AK9, AKAP6, AKR1A1, AKR1C1, AKR1C2, AKR7A3, AKR7L, ALCAM, ALDH1A1, ALDH3A2, ALDH4A1, ALDH7A1, ALKBH6, ALOX5AP, AMD1, AMDHD2, AMT, ANGPT2, ANKH, ANKMY1, ANKRD12, ANKRD34C, ANKRD37, ANO6, AOC3, AP1AR, AP1G1, AP3M1, AP4E1, AP5S1, APAF1, APC, APCDD1, API5, APOBEC3G, APOM, APPBP2, APPL1, APRT, AQP5, AQP6, AR, ARCN1, ARFGEF3, ARG2, ARHGAP1, ARHGAP12, ARHGAP24, ARHGAP6, ARHGEF12, ARHGEF6, ARHGEF7, ARID4A, ARID5B, ARIH1, ARK2N, ARL16, ARL5A, ARMC12, ARMCX4, ARMH1, ARRDC1, ARSI, ARSK, ARSL, ARVCF, ASAP1, ASB7, ASCL1, ASL, ASMTL, ASXL2, ATAD3A, ATAD3B, ATF1, ATF2, ATF3, ATF6, ATG2A, ATG2B, ATL3, ATP10A, ATP11A, ATP11B, ATP11C, ATP13A4, ATP1B2, ATP1B3, ATRX, AZIN2, B9D1, BACH2, BBOX1, BBS9, BBX, BCAT1, BCKDHB, BCKDK, BCL7C, BCLAF1, BEND4, BEND7, BEST4, BHMT2, BLM, BMAL1, BMP2, BMP7, BMPR2, BOC, BRD4, BRI3BP, BRME1, BRWD3, BTN2A1, BTNL9, BUB3, C12orf60, C16orf46, C16orf86, C16orf89, C17orf113, C18orf54, C1orf122, C1orf159, C20orf203, C21orf58, C22orf23, C2CD2, C2orf42, C2orf81, C2orf92, C5, C5AR1, C9orf40, C9orf50, CA14, CA4, CAB39, CABLES1, CACYBP, CALCRL, CALD1, CAMSAP2, CAND1, CAPN7, CAPRIN1, CARNMT1, CARNS1, CAST, CATSPERQ, CAVIN3, CBL, CBLB, CBLL1, CCDC117, CCDC126, CCDC149, CCDC191, CCDC24, CCDC62, CCDC71, CCDC77, CCDC78, CCDC88C, CCN1, CCNL2, CCNT1, CCP110, CCR10, CCS, CCSER2, CCT4, CCT5, CCT6A, CCT6B, CD163, CD248, CD274, CD2AP, CD44, CD47, CD93, CDH1, CDH19, CDK12, CDK5RAP3, CDK6, CDNF, CDPF1, CDT1, CEBPG, CEMIP2, CENPW, CEP120, CEP126, CEP131, CEP135, CEP164, CEP85L, CEP97, CEPT1, CERCAM, CERS6, CERT1, CES2, CES3, CES4A, CFAP210, CFAP410, CFAP70, CFAP74, CFAP97, CFP, CHADL, CHCHD6, CHDH, CHEK1, CHID1, CHLSN, CHMP6, CHN2, CHORDC1, CHRNA5, CHST7, CHTF18, CIB2, CILK1, CIRBP, CKMT2, CKS2, CLBA1, CLCN4, CLEC3B, CLIC2, CLINT1, CLMB, CLMN, CLMP, CLN8, CLTCL1, CLVS1, CMTM5, CNDP1, CNOT4, CNOT6, CNOT6L, CNST, COBL, COL20A1, COL28A1, COL7A1, COL9A3, COMMD4, COMTD1, COPE, COPS2, COPZ2, CORO1C, CORO6, COX4I2, COXFA4L2, CPD, CPM, CPNE6, CPS1, CPT2, CRABP1, CRACR2B, CRB1, CREB1, CREB3L4, CREBBP, CREBRF, CRELD2, CRIP2, CRIP3, CRK, CRY1, CRYL1, CRYZ, CSNK1G3, CSRNP2, CST3, CTCF, CTDSP1, CTHRC1, CTNNBIP1, CTSH, CTSO, CTTNBP2, CTXND1, CUEDC1, CX3CR1, CXCL8, CXCR4, CYB561D2, CYB5D2, CYB5R1, CYB5R3, CYBC1, CYGB, CYLD, CYP11A1, CYP2B6, CYP2C8, CYP2D7, D2HGDH, DALRD3, DAP, DBF4B, DCAF10, DCAF17, DCP1A, DCPH1, DCTN4, DCTN5, DDX18, DDX21, DDX28, DDX3X, DDX6, DDX60, DEAF1, DEGS2, DEK, DENND11, DENND4A, DENND5B, DENND6B, DHFR2, DHODH, DHRS12, DHX15, DHX58, DIP2B, DIS3, DIXDC1, DLG1, DLG2, DMD, DMGDH, DMKN, DNAH7, DNAJA1, DNAJA4, DNAJB1, DNAJB4, DNAJB6, DNAJC3, DNMT3B, DNPH1, DPH6, DR1, DRAM1, DRC1, DRC11, DRC3, DRD4, DSE, DSEL, DSTYK, DUS2, DUSP1, DUSP16, DUSP19, DYRK1A, DYRK1B, EARS2, ECHDC2, EDEM3, EDIL3, EEFSEC, EFCAB11, EFEMP1, EFEMP2, EFHB, EIF2AK2, EIF2AK3, EIF4E, EIF4E3, EIF4G2, EIF5, ELF1, ELL2, ELOVL6, EMID1, ENAH, ENDOU, ENHO, ENOX1, ENPP4, ENTPD2, ENTPD4, EPHA10, EPHX2, EPS15, ERBB2, ERC1, ERCC6L2, ERLN, ERMARD, ERMP1, ERO1B, ESYT3, ETFB, ETNK1, ETNPPL, ETS1, EXD3, EXOC5, EXTL1, EYA3, EYA4, FAAH, FAAP100, FAAP20, FADS2, FAH, FAHD2B, FAM117B, FAM135B, FAM13B, FAM149A, FAM151B, FAM167A, FAM167B, FAM169A, FAM174B, FAM181A, FAM199X, FAM227B, FAN1, FANCC, FANCG, FATE1, FBXO15, FBXO36, FBXO5, FBXW11, FCGR2A, FCGR2B, FER, FGF22, FGFR1OP2, FGFR3, FGGY, FGL1, FHDC1, FIGN, FIGNL2, FITM2, FJX1, FKBP10, FKBP4, FLT1, FMO4, FNDC3B, FNIP2, FOLH1, FOLR2, FOS, FOXK1, FOXN3, FOXP1, FPGS, FRMD5, FUBP1, FUOM, FUS, FUZ, FXR1, FXYD1, FYTTD1, G2E3, G3BP1, G6PC3, GABPA, GABPB1, GALE, GALK1, GALT, GAMT, GAN, GAPVD1, GAREM1, GAS2, GATAD2B, GBE1, GBP1, GCDH, GCNA, GDAP2, GDPD2, GEM, GFPT2, GGACT, GGT5, GGTA1, GIPC1, GIPR, GKAP1, GLB1L, GLB1L2, GLI3, GLMP, GNAQ, GNB4, GNL3L, GOLGA3, GOLGB1, GOLT1A, GOPC, GPAA1, GPATCH2, GPATCH2L, GPD1, GPR137C, GPR143, GPR180, GPR37L1, GPRC5C, GPRIN3, GPT, GPT2, GPX7, GRB10, GRIN2C, GSAP, GSPT1, GSS, GSTA4, GSTM5, GSTZ1, GTF2A1, GTF2E2, GUCA1B, GUCY1A1, GUCY1A2, GXYLT1, H2AC25, H2BC26, H2BC5, HACD2, HAP1, HAPSTR1, HBB, HBG2, HBQ1, HCFC1, HDX, HECA, HELZ, HEMK2, HEPH, HERC3, HES5, HES6, HEXD, HFM1, HGD, HGSNAT, HIBCH, HINT2, HIP1, HIPK1, HIPK3, HIVEP3, HK2, HLA-DRB5, HMBOX1, HMGB3, HMGCL, HNRNPC, HNRNPH3, HNRNPLL, HSD17B8, HSDL2, HSP90AA1, HSP90AB1, HSP90B1, HSPA1L, HSPA4, HSPA4L, HSPA5, HSPA8, HSPB1, HSPD1, HSPH1, HTR1B, HYCC1, ICAM3, ICAM5, ID1, IDH2, IDNK, IDUA, IFI27, IFI27L2, IFI35, IFI6, IFIH1, IFNAR1, IFT52, IGDCC3, IGF1R, IGFL4, IKBIP, IKZF2, IKZF5, IL10RA, IL11RA, IL17D, IL17RC, IL1B, INCA1, ING1, INHA, INKA1, INO80D, INSM1, INSR, INSYN2B, INTS14, INTS7, IPO7, IQGAP1, IRAK2, IRAK3, ISG15, ITCH, ITGA10, ITGA2B, ITGA8, ITGAV, ITGB3BP, ITGB8, ITSN2, IZUMO4, JADE2, JHY, JMJD4, JMJD6, JMY, KAT6A, KBTBD12, KCNE4, KCNJ8, KCTD15, KDM5A, KDM7A, KHDRBS3, KIAA1755, KIAA1958, KIDINS220, KIF11, KIF1B, KIF5B, KIF5C, KLF6, KLF7, KLHDC9, KLHL13, KLHL18, KLHL3, KLHL35, KLHL7, KLHL8, KLK5, KLRG1, KMT2E, KNTC1, KPNA3, KPNA6, KRABD3, KRR1, KSR2, L3MBTL3, LAMP2, LAPTM5, LARP4, LATS1, LCA5, LCN12, LCOR, LCORL, LDB3, LDHD, LFNG, LGI4, LHPP, LIFR, LILRA4, LIMCH1, LIMD1, LIMD2, LIMS1, LIMS2, LIN7B, LIN9, LIX1, LMAN1, LMF1, LNPEP, LONRF3, LOXL1, LPAR3, LPCAT3, LPGAT1, LRIF1, LRIG1, LRRC24, LRRC37A3, LRRC43, LRRC58, LRRC75B, LRTOMT, LSR, LY6H, LYPLAL1, LYRM9, LYSMD3, LYST, LZIC, MAFF, MAGEE2, MALT1, MAMSTR, MAN1B1, MAN2C1, MANEA, MAP10, MAP3K1, MAP3K13, MAP3K2, MAP3K7, MAPRE2, MAPT, MARCHF8, MASP1, MAT2A, MATN3, MBNL1, MCCC2, MCF2L2, MCU, MDK, MECP2, MECR, MED1, MED13, MED29, MEGF10, MEGF6, MEGF9, MEI1, MEIS3, METRN, METTL15, METTL16, METTL22, METTL27, MFAP3, MFAP4, MGA, MGAT4A, MGAT4C, MGAT5, MGMT, MIER1, MIER3, MIF4GD, MINDY2, MIS18BP1, MITF, MKLN1, MKNK2, MLC1, MLLT3, MMAA, MMD2, MMP28, MOB1A, MORC3, MOSPD1, MOSPD3, MPHOSPH9, MPND, MPZL1, MPZL2, MRC2, MROH8, MRPL55, MSANTD4, MSR1, MST1, MT1A, MTCL2, MTDH, MTF1, MTFR1, MTHFD2, MTHFD2L, MTMR2, MTRF1L, MTRR, MXD3, MXRA8, MYBL1, MYCT1, MYH15, MYL3, MYL5, MYO10, MYO15B, MYO9A, MYORG, N4BP1, N4BP2L1, NAA15, NAA40, NAMPT, NAPEPLD, NAPRT, NAV1, NBN, NCAN, NCBP1, NCOA3, NCOA4, NCOA6, NCOA7, NDRG2, NDUFA7, NDUFAF3, NEDD4, NEK3, NEK8, NENF, NES, NEU4, NEXN, NFASC, NFATC3, NFIB, NFIC, NFIL3, NFKB1, NGFR, NHLRC1, NHLRC2, NHSL1, NIT2, NKAIN3, NKAPL, NKX3-1, NME9, NMRAL1, NOL6, NOXA1, NPB, NPC1, NPC1L1, NPEPPS, NPNT, NPTX2, NPY2R, NQO1, NR1D2, NR2C2, NR3C1, NR4A2, NRBP2, NRSN2, NSD3, NT5C, NT5M, NTNG2, NTSR2, NUDT18, NUDT9, NUFIP2, NUP50, NUP58, NXPE3, OAS1, OBSL1, OGFOD3, OGFRL1, OLFML2A, OLFML3, OMD, OPALIN, OPLAH, OR7D2, ORAI3, ORC4, OSGEP, OSGIN1, OSGIN2, OTUD4, OTUD6B, OTULIN, OXLD1, P2RY12, P2RY13, P4HA1, P4HA2, PAG1, PAK2, PALS1, PAMR1, PANK1, PAPLN, PAPOLA, PAPOLG, PAQR3, PAWR, PBLD, PBRM1, PBX1, PBX3, PBXIP1, PCBD2, PCDH18, PCDH9, PCED1B, PCF11, PCGF5, PCK2, PDE6B, PDGFRA, PDIA6, PDLIM2, PDPR, PDS5A, PDS5B, PDXDC1, PDZD8, PDZRN4, PEBP4, PELI1, PELI2, PEMT, PEX10, PEX11G, PEX12, PEX16, PEX5L, PEX7, PGAP1, PGAP3, PGGHG, PGM2, PHAX, PHC3, PHF3, PHF6, PHIP, PHKG1, PIAS1, PIGZ, PIH1D1, PIH1D2, PIK3AP1, PIK3CA, PIK3CG, PIKFYVE, PIM3, PINLYP, PJVK, PKN2, PLA2G4C, PLA2G6, PLAAT4, PLAC9, PLAUR, PLCB4, PLCD3, PLD1, PLD2, PLD4, PLEKHA1, PLEKHA3, PLEKHG4, PLEKHH1, PLEKHH2, PLEKHM3, PLOD3, PLPP3, PLPPR1, PLS1, PLTP, PLXDC2, PNLDC1, PNMT, PNPLA7, POGK, POGLUT2, POLD4, POLDIP3, POLL, POLM, POMK, POP5, POPDC1, POPDC3, POU2AF3, PPAT, PPCDC, PPFIBP1, PPID, PPM1A, PPM1D, PPM1K, PPOX, PPP1R12A, PPP1R12B, PPP1R14A, PPP1R15A, PPP1R15B, PPP1R1B, PPP1R35, PPP1R3B, PPP1R9A, PPP2R2A, PPP4R2, PPP4R3A, PPP4R3B, PRDM10, PRKAR1A, PRODH, PRP4K, PRR18, PRR22, PRR7, PRRC2C, PRSS27, PRSS35, PRUNE2, PSD2, PSD4, PSKH1, PSMB10, PTAR1, PTCH2, PTEN, PTGES3, PTGS2, PTN, PTP4A1, PTP4A3, PTPN11, PTPRJ, PTRH1, PUM2, PURG, PUS3, PUS7L, PYCR2, PYCR3, PYDC1, PYGO1, QDPR, RAB29, RAB36, RAB39A, RAB8B, RABEP1, RAD50, RAD52, RALGPS1, RAMP2, RANBP2, RANBP6, RAPGEF5, RARRES1, RASAL1, RASL10A, RASSF2, RASSF8, RB1, RBBP5, RBM12B, RBM15, RBM27, RBM3, RBM41, RBMS2, RBP1, RC3H1, RC3H2, RCC2, RCOR1, REEP6, REL, RELA, REM2, REPS1, REX1BD, RFX2, RFX4, RFXANK, RGS1, RGS11, RGS16, RGS2, RGS20, RHBDL1, RHBDL2, RHCE, RHOT1, RHOT2, RHPN1, RHPN2, RIC8B, RICTOR, RIDA, RIF1, RIN1, RLBP1, RLF, RMND5A, RNASE1, RNASEL, RNF111, RNF126, RNF145, RNF152, RNF168, RNF169, RNF2, RNF207, RNF215, RNF32, RNF43, RNF6, RNLS, RO60, ROBO3, ROCK1, ROGDI, RORA, RPRD1A, RPRD2, RPS6KB1, RPS6KL1, RRAD, RRP15, RSAD1, RSBN1, RSPO4, RTN4RL2, RTP4, RUSF1, RYR3, S100A1, S100A13, S100B, S100PBP, SACK1H, SACM1L, SACS, SAMD10, SAMD8, SAMHD1, SAPCD2, SARDH, SASS6, SC5D, SCARB2, SCART1, SCNN1D, SCPEP1, SCRG1, SCRN2, SCUBE2, SCYL2, SDC3, SDS, SEC14L6, SELENBP1, SELL, SEMA3B, SEMA3E, SEMA3F, SEMA7A, SENP5, SERPINA5, SERPINE1, SESN2, SETD7, SFT2D2, SFXN2, SFXN5, SH3PXD2B, SHARPIN, SHISA4, SHISA7, SHISA8, SHPRH, SHQ1, SIK2, SIPA1L2, SIRT1, SIRT4, SIX5, SLAIN2, SLC12A2, SLC13A3, SLC13A5, SLC15A2, SLC16A1, SLC16A11, SLC18B1, SLC22A6, SLC24A2, SLC25A18, SLC25A24, SLC25A30, SLC25A35, SLC25A45, SLC27A3, SLC2A10, SLC2A3, SLC30A4, SLC35B2, SLC35E3, SLC35F3, SLC35H1, SLC37A4, SLC38A2, SLC38A3, SLC38A5, SLC39A4, SLC44A2, SLC48A1, SLC49A3, SLC49A4, SLC68A1, SLC6A11, SLC6A12, SLC8B1, SLC9A3, SLCO1C1, SLK, SLMAP, SLX4, SMAD5, SMARCA5, SMARCC1, SMC1A, SMC4, SMG1, SMG7, SMIM45, SMNDC1, SMO, SNAPC3, SNIP1, SNORC, SNRNP48, SNTA1, SNX16, SNX22, SNX27, SOAT1, SOCS7, SOD3, SORCS2, SORT1, SOS1, SOX17, SP4, SPAG8, SPART, SPAST, SPATA20, SPIN1, SPIRE1, SPMIP6, SPON1, SPOPL, SPPL2B, SPR, SPRED1, SPRN, SRBD1, SRD5A3, SREBF1, SREK1, SRGAP1, SRGN, SRPK1, SRPK2, SRSF10, SSH1, SSH2, SSPN, ST13, ST6GALNAC1, STAG1, STAG2, STAM2, STARD7, STIP1, STK33, STK38L, STKLD1, STOX2, STX6, SUCLG2, SUGCT, SUGT1, SURF1, SUV39H2, SVEP1, SWAP70, SYNC, SYNCRIP, SYNE4, SYNM, SYNRG, SYT14, TAF1A, TAF3, TAF6L, TANC1, TANC2, TAOK1, TARBP1, TARDBP, TARS1, TBC1D13, TBC1D23, TBC1D8B, TBL3, TBPL1, TC2N, TCEA2, TCEAL9, TCF12, TCF19, TCF4, TCP1, TCTA, TEAD4, TEDC2, TEKTIP1, TENT4B, TFAP2C, TFDP2, TFPI, THAP10, THAP2, THBS3, THNSL2, THPO, THUMPD1, TIAL1, TIFA, TIPARP, TIRAP, TLCD1, TLK2, TM4SF18, TM7SF2, TM9SF3, TMCC1, TMCC3, TMCO4, TMED5, TMEM106B, TMEM125, TMEM129, TMEM134, TMEM168, TMEM175, TMEM184C, TMEM208, TMEM222, TMEM223, TMEM235, TMEM245, TMEM33, TMEM52, TMEM81, TMEM87A, TMEM88, TMEM94, TMOD2, TMOD3, TMPO, TMPRSS5, TMTC3, TMX1, TNFAIP3, TNFRSF10A, TNFRSF10D, TNFRSF12A, TNFRSF14, TNFSF10, TNKS, TNKS2, TNPO1, TNPO3, TNRC6B, TNS1, TNS2, TOGARAM1, TOP1, TOR1AIP2, TP53BP1, TPBGL, TPPP3, TPR, TPSB2, TRAF6, TRAIP, TRAPPC6A, TRIM2, TRIM22, TRIM25, TRIM45, TRIM47, TRIM5, TRIM52, TRIP11, TRIP12, TRMT13, TRMT1L, TRPC5, TRPM7, TRPT1, TRPV6, TSLIG2, TSPAN15, TSPAN4, TST, TTBK2, TTC12, TTC21A, TTC8, TTL, TTPA, TTYH1, TUBGCP4, TULP4, TXLNG, TXNDC5, TXNRD1, TYW2, TYW3, UBA7, UBE2D3, UBN1, UBP1, UBQLN1, UBXN2A, UBXN2B, UBXN7, UGCG, UHRF2, UPF2, USF3, USH1C, USP12, USP18, USP31, USP32, USP37, USP45, USP8, VAMP4, VEZF1, VPREB3, VPS13D, VPS33B, VWA3A, WAC, WASHC4, WASL, WDCP, WDR33, WDR36, WDR54, WDR76, WDR90, WDR97, WDSUB1, WIF1, WNT7B, WWC2, WWP1, XAF1, XBP1, XIAP, XPO1, XRCC1, XRCC3, XRN1, YBX3, YES1, YIF1A, YOD1, YTHDF3, YWHAQ, ZBTB1, ZBTB10, ZBTB11, ZBTB16, ZBTB37, ZBTB38, ZBTB40, ZBTB41, ZBTB44, ZC2HC1C, ZC3H12C, ZC3H15, ZC3H8, ZCCHC2, ZDHHC12, ZDHHC20, ZFAND1, ZFC3H1, ZFR, ZFX, ZIC5, ZKSCAN8, ZMAT1, ZMPSTE24, ZMYM4, ZMYND12, ZMYND15, ZMYND8, ZNF121, ZNF141, ZNF146, ZNF221, ZNF234, ZNF24, ZNF292, ZNF296, ZNF317, ZNF318, ZNF334, ZNF33A, ZNF33B, ZNF354C, ZNF385D, ZNF398, ZNF420, ZNF426, ZNF429, ZNF431, ZNF44, ZNF446, ZNF460, ZNF483, ZNF486, ZNF491, ZNF507, ZNF510, ZNF517, ZNF565, ZNF569, ZNF575, ZNF585A, ZNF596, ZNF614, ZNF615, ZNF623, ZNF638, ZNF644, ZNF652, ZNF688, ZNF713, ZNF717, ZNF76, ZNF770, ZNF772, ZNF784, ZNF789, ZNF800, ZNF808, ZNF81, ZNF844, ZNF845, ZNF852, ZNF91, ZNG1F, ZNRF3, ZRANB2, ZSCAN1, ZSCAN31
